Paper: PMC10806268 (part 5 of 167)
Source: Rummagene, which extracts columns of genes from supplementary tables. Genes are given as human symbols even where the study used another organism, and not in the table's order.

Column: mmc5.xlsx-h_all_v2022_1_Hs_symbols-Unnamed_67
Genes (2410): A1CF, A2M, AAK1, AAMP, ABCA1, ABCA4, ABCA9, ABCB1, ABCB4, ABCC5, ABCC6, ABCD2, ABCD3, ABCG1, ABCG5, ABCG8, ABHD17C, ABL1, ABL2, ABR, ACAA1, ACACA, ACACB, ACADVL, ACCSL, ACE, ACE2, ACHE, ACMSD, ACSL3, ACSS3, ACTG1, ACTL6A, ACTL7A, ACTN1, ACTR6, ACVRL1, ADAD2, ADAM17, ADAMTS16, ADAR, ADCY7, ADCY8, ADCYAP1, ADCYAP1R1, ADGRB1, ADGRB3, ADGRL3, ADH6, ADH7, ADNP, ADORA1, ADORA2A, ADORA2B, ADPRH, ADRA1D, ADRA2A, ADRA2B, ADRB2, ADTRP, AEN, AFAP1L2, AFF4, AGER, AGK, AGPAT1, AGT, AGTPBP1, AGTR1, AGTR2, AHCYL1, AIF1, AKAP13, AKAP5, AKR1B15, AKR7A2, AKT1, AKT2, AKT3, AKTIP, ALDH1A1, ALDH1L1, ALDH3A2, ALDH5A1, ALDOA, ALOX12, ALOX15, ALOX15B, ALOX5AP, ALPK1, AMACR, AMBP, AMBRA1, AMER1, AMER2, AMFR, AMHR2, AMOT, ANAPC2, ANG, ANGPT4, ANK2, ANK3, ANKH, ANKLE1, ANKLE2, ANKRD1, ANKRD13B, ANKRD17, ANKRD9, ANO4, ANO6, ANXA11, ANXA6, AOC1, AP1B1, AP2A1, AP2S1, AP3B1, AP3D1, AP4S1, APBA1, APBB1, APCDD1L, APLF, APOA1, APOA2, APOA4, APOBR, APOC1, APOC2, APOC3, APOM, APP, APPL1, ARAP1, AREG, ARF6, ARG1, ARG2, ARHGAP1, ARHGDIB, ARHGEF12, ARHGEF15, ARHGEF2, ARID2, ARIH2, ARL1, ARL13B, ARL2, ARL8A, ARNT, ARPC1A, ARPC2, ARPP19, ASAH1, ASAP2, ASAP3, ASB2, ASCC3, ASCL1, ASMT, ASPG, ASPSCR1, ASS1, ATF2, ATF6, ATF7IP, ATG101, ATG5, ATG7, ATM, ATP13A2, ATP1A2, ATP1A4, ATP1B3, ATP4A, ATP5MG, ATP5PB, ATP6AP1, ATP6V1C1, AUNIP, AURKA, AVP, AVPR1A, AVPR1B, AXIN1, AXL, AZIN2, AZU1, B3GALNT1, B3GALNT2, B3GNT2, B3GNT8, B3GNT9, B4GALT1, B4GALT6, BAAT, BAHD1, BAIAP2, BAK1, BARD1, BATF, BAX, BBC3, BBS4, BCAS3, BCL10, BCL11A, BCL2, BCL2L1, BCL2L2, BCL6, BCL7A, BCL9L, BCO2, BDNF, BECN1, BHMT, BIN1, BIRC2, BIRC3, BIRC5, BLK, BLOC1S3, BLOC1S4, BLOC1S6, BLTP1, BMP10, BMP2K, BMP4, BMPR1A, BMPR1B, BNIP3L, BRAF, BRCA1, BRD4, BRIP1, BRPF1, BRPF3, BST1, BSX, BTBD9, BTLA, BTN3A1, BTN3A2, BUB1, C10orf90, C12orf57, C1D, C1QB, C1QBP, C4A, C5AR2, CA5A, CACNA1C, CACNA1D, CACNA1S, CACNB4, CACNG8, CALCA, CALD1, CALHM3, CALM1, CALM2, CAMK2D, CAMKK2, CAMP, CAND1, CAPRIN2, CAPZB, CARMIL2, CARTPT, CASP1, CASP10, CAV1, CBLB, CBLN1, CBX2, CBX8, CCDC154, CCDC6, CCDC88B, CCL11, CCL17, CCL21, CCL4, CCL5, CCL7, CCN1, CCNB1, CCND1, CCND3, CCNF, CCR2, CCR3, CCR6, CCR7, CCSAP, CCT3, CCT5, CD160, CD19, CD244, CD247, CD27, CD28, CD34, CD38, CD3G, CD46, CD55, CD74, CD84, CD99, CDC20, CDC20B, CDC37L1, CDC42, CDC42BPG, CDC42EP1, CDC42EP2, CDC42EP5, CDC6, CDC7, CDH16, CDH2, CDK1, CDK2, CDK5, CDK5RAP3, CDKL1, CDKN2B, CDKN2C, CDKN2D, CDKN3, CDX2, CEACAM1, CEBPD, CELF4, CELSR2, CENPA, CENPC, CENPE, CENPH, CENPI, CENPS, CEP120, CEP131, CEP20, CEP290, CEP57, CERS1, CFAP206, CFAP97D1, CFH, CFI, CFL2, CFLAR, CFTR, CGA, CHD2, CHD7, CHEK2, CHFR, CHGA, CHI3L1, CHIA, CHKA, CHMP2A, CHMP2B, CHMP4A, CHMP5, CHODL, CHP1, CHRAC1, CHRDL2, CHRM1, CHRM3, CHRM5, CHRNA4, CHRNB2, CHRNB3, CHST1, CHST7, CIT, CKAP4, CKB, CKS1B, CLASP1, CLCA1, CLCF1, CLDN1, CLDN15, CLDN20, CLEC10A, CLEC16A, CLIC2, CLIC4, CLK1, CLN3, CLN8, CLNK, CLNS1A, CLPX, CLSTN1, CLSTN2, CLTC, CLU, CMA1, CNGB1, CNIH2, CNIH4, CNOT2, CNOT9, CNTF, CNTN2, COG2, COG5, COL11A2, COL14A1, COL3A1, COL4A3, COL5A2, COL6A1, COL6A5, COL6A6, COLEC11, COLEC12, COLGALT2, COMMD1, COMMD6, COPA, COPG2, COPS5, COPS6, CORO1A, CORO1B, CORO1C, COX15, COX7B, COX8C, CPA5, CPLANE2, CPSF1, CPT1A, CPT2, CRBN, CREB1, CREM, CRH, CRK, CRY1, CRYAB, CRYM, CSE1L, CSF1, CSF2, CSF3, CSF3R, CSH1, CSNK1G2, CSNK1G3, CSPG5, CSPP1, CST1, CST11, CST5, CST7, CT45A6, CTBP1, CTF1, CTNNA1, CTNNA2, CTNNB1, CTSB, CTSG, CTTN, CTU1, CUL7, CWF19L2, CXCL1, CXCL12, CXCL13, CXCL17, CXCL2, CXCR1, CXXC1, CXXC4, CYB5A, CYB5R2, CYBA, CYC1, CYLD, CYP11B1, CYP19A1, CYP1B1, CYP24A1, CYP26B1, CYP26C1, CYP27B1, CYP2C18, CYP2C8, CYP2U1, CYP4A22, CYP4V2, CYREN, DAB2IP, DAD1, DAG1, DAPK1, DAPK3, DAZ4, DAZAP2, DBN1, DBNL, DBT, DCANP1, DCC, DCDC1, DCUN1D3, DCX, DDB2, DDC, DDR2, DDX1, DDX20, DDX3X, DDX5, DDX60, DEAF1, DEFB118, DEK, DENND1B, DET1, DFFB, DGKB, DGKG, DHCR24, DHFR, DHH, DHRS13, DHRS7, DHX16, DHX33, DHX58, DHX9, DIP2A, DIS3, DKK1, DKK4, DLAT, DLC1, DLD, DLG1, DLGAP1, DLK2, DLL4, DMPK, DMRT1, DMRT3, DMTN, DNAAF11, DNAAF6, DNAH11, DNAH2, DNAH5, DNAJB14, DNAJC10, DNAJC19, DNAJC7, DNAJC9, DNER, DNM2, DNMT3A, DOCK2, DOCK8, DPCD, DPEP1, DPF3, DPPA3, DRAXIN, DRC5, DRD1, DRD2, DSCAM, DSG1, DTNA, DTNBP1, DTX3, DTX3L, DUOXA2, DUSP1, DUSP10, DUSP21, DUSP3, DUT, DVL1, DYDC2, DYNC1H1, DYNC1I2, DYNC1LI1, DYNC2I1, DYRK2, DZIP1L, E2F3, E4F1, ECM1, EDN1, EDN3, EEF2K, EFCAB7, EFEMP1, EFEMP2, EFNA1, EFNA5, EFNB2, EFNB3, EGF, EGFR, EGLN2, EHD3, EIF2S1, EIF3B, EIF3L, EIF4G1, EIF4G2, EIF4H, ELANE, ELAVL4, ELFN1, ELN, ELOVL4, ELOVL5, EME2, EN2, ENAH, ENO1, ENO3, ENPP7, ENTPD3, EP300, EPB41, EPB41L3, EPHA2, EPHA3, EPHA4, EPHA6, EPHB1, EPHB2, EPHX2, EPN1, EPO, EPS8, ERBB2, ERCC1, ERCC2, ERCC3, ERCC6, ERCC6L, EREG, ERGIC3, ERLIN1, ERP44, ESCO1, ESPN, ETFA, ETFB, ETS1, EVX1, EXOC3, EXOC3L1, EXOC7, EXOSC2, EXOSC8, EYA1, EZH2, F2, F5, FABP4, FAF1, FAM107A, FAM156A, FAM76B, FANCA, FANCD2, FAS, FASLG, FASN, FBF1, FBH1, FBLN5, FBLN7, FBN1, FBN2, FBXO21, FBXO25, FBXO5, FBXO7, FBXW8, FCGR2B, FCHO1, FEN1, FER, FERMT1, FERMT2, FERMT3, FES, FFAR1, FFAR4, FGA, FGF10, FGF13, FGF19, FGF2, FGF21, FGF23, FGF5, FGF8, FGF9, FGFBP3, FGFR1, FGFR2, FGFR4, FH, FHOD3, FICD, FIS1, FITM1, FKBP1B, FLNA, FLRT3, FLVCR1, FMNL2, FMO2, FMOD, FMR1, FNDC5, FOLR1, FOS, FOXA2, FOXA3, FOXC2, FOXE1, FOXG1, FOXH1, FOXM1, FOXO3, FOXP1, FOXP3, FPR1, FRAT1, FRAT2, FRMD6, FSCN2, FTSJ1, FUT6, FUZ, FXR2, FZD10, FZD2, FZD4, FZD5, FZD9, GAB1, GABBR1, GABRB2, GABRQ, GABRR2, GAD2, GADD45A, GAK, GAL, GALNS, GALNT8, GALR2, GAP43, GAS1, GAS2L1, GASK1A, GATA1, GATA2, GATA3, GATA6, GATAD2B, GBE1, GBP1, GBP6, GCG, GCH1, GCK, GCNT1, GDA, GDF2, GDF9, GDI2, GDPD3, GEMIN5, GFAP, GFI1, GFPT1, GFRA1, GHR, GHRHR, GIGYF2, GIP, GIPC1, GJA1, GJB1, GJB4, GLI1, GLI3, GLIPR1, GLMN, GLRA1, GLRB, GLUL, GNA12, GNA13, GNA14, GNAI1, GNAI3, GNAQ, GNAS, GNAT2, GNAZ, GNG11, GNG3, GNG7, GNGT2, GNRHR, GOLGA2, GOLGA6A, GOLPH3L, GOSR1, GP1BA, GPAT4, GPC1, GPD1, GPD1L, GPER1, GPLD1, GPR137, GPR32, GPR4, GPR45, GPR55, GPS2, GPX6, GRAMD2A, GRB10, GRB2, GRHL2, GRIA1, GRIA4, GRID2, GRIN1, GRINA, GRIP1, GRN, GSK3B, GSN, GSTA1, GSTP1, GTPBP6, GUCY1A2, GUCY2F, GUK1, GYG2, GZMB, H1-1, H1-10, H1-3, H2AB1, H2AC16, H2AC18, H2AC20, H2AC4, H2AC6, H2AC7, H2BC1, H2BC10, H2BC12, H2BC12L, H2BC13, H2BC14, H2BC18, H2BC21, H2BC4, H2BC5, H2BC6, H2BC7, H2BC9, H3-3B, H3C12, H3C13, H3C14, H3C2, H3C3, H3C4, H3C6, H3C7, H3C8, H4C13, H4C15, H4C2, H4C3, H4C4, H4C8, H4C9, HABP4, HACD2, HADHB, HAMP, HAND2, HAP1, HAVCR2, HCK, HCN2, HCRT, HDAC1, HDAC2, HDAC3, HDAC5, HDGFL3, HEG1, HEPH, HES1, HEXIM1, HEY2, HFE, HGF, HHIP, HHIPL1, HIF1A, HIF1AN, HIGD1A, HINT1, HIP1, HIPK1, HIPK2, HLA-B, HLA-DOB, HLA-DQB1, HLA-DQB2, HLA-DRB3, HLA-E, HMGA1, HMGA2, HMGCR, HMSD, HNF4A, HNRNPC, HNRNPF, HNRNPL, HOMER1, HOOK3, HOPX, HORMAD2, HOXA1, HOXA11, HOXA5, HOXA7, HOXB13, HOXD10, HPGDS, HPX, HRAS, HRG, HRURF, HS3ST3B1, HSD11B2, HSD17B1, HSD17B6, HSF1, HSPA1A, HSPA1L, HSPA5, HSPA8, HSPA9, HSPB1, HSPB6, HSPB8, HSPD1, HTR1B, HTR1D, HTR2A, HTR2C, HTR5A, HTRA2, HTRA4, HUS1B, HVCN1, HYAL1, IARS1, ICAM1, ICE2, ICOS, ICOSLG, IDE, IDO1, IFI16, IFI6, IFIT1, IFITM1, IFNA10, IFNA16, IFNA17, IFNA5, IFNA7, IFNB1, IFNE, IFNG, IFT122, IFT27, IFT54, IGF1R, IGF2BP1, IGFBP1, IGL, IHH, IKBKB, IL11, IL12B, IL12RB1, IL15, IL15RA, IL17A, IL18, IL1B, IL1RAPL1, IL1RN, IL20, IL24, IL27, IL34, IL36B, IL3RA, IL6, IL6R, IL6ST, IL9, ILF2, ILK, ILRUN, IMP4, IMPA1, IMPDH1, IMPG1, INCENP, ING2, ING4, ING5, INHBA, INHBB, INO80E, INPP5A, INPP5D, INPP5E, INPP5K, INS, INSIG1, INSIG2, INSR, INTS4, INTS7, INTU, IPMK, IRAK1, IRAK3, IRAK4, IRF3, IRF6, IRGM, IRS1, IRS2, IRX3, ISCA1, ISL1, IST1, ITGA1, ITGA2, ITGA6, ITGAE, ITGAL, ITGAM, ITGAV, ITGAX, ITGB1, ITGB6, ITIH2, ITPR1, ITPR2, ITPR3, IVD, IWS1, JAM3, JARID2, JMJD8, JUND, JUP, KANK2, KAT2A, KAT5, KATNA1, KCNA1, KCNA2, KCNC2, KCNC3, KCNE1, KCNH1, KCNH2, KCNH4, KCNJ10, KCNJ11, KCNJ15, KCNJ2, KCNJ3, KCNJ4, KCNQ1, KCNS1, KCNS2, KCNV2, KCTD7, KCTD8, KDM1A, KDM4C, KDM5C, KDR, KEAP1, KEL, KHDC1, KHDRBS1, KICS2, KIF16B, KIF2C, KIF3B, KIF5A, KIF5B, KIFAP3, KIR2DL2, KIT, KLF1, KLF15, KLHL12, KLK5, KLRC2, KMT2C, KMT2D, KMT5A, KMT5B, KMT5C, KPNA5, KPNB1, KRT37, KRT74, KRTAP5-11, KRTAP6-1, KRTCAP2, LACRT, LAMA2, LAMB2, LAMP2, LAMP3, LAMTOR5, LANCL2, LAPTM4B, LAT, LATS1, LCAT, LCE2C, LDB1, LDHA, LEAP2, LEF1, LEFTY1, LEP, LEPR, LETM1, LGALS3, LGALS9, LHX1, LHX3, LIAS, LIF, LIG4, LILRA3, LILRA4, LILRB4, LIMA1, LIN7B, LIPG, LMNA, LMNB1, LMTK2, LOC102724971, LPAR1, LPCAT1, LPCAT2, LPL, LRFN5, LRP1, LRP2, LRP4, LRP8, LRPAP1, LRRC8A, LRRC8B, LRRK2, LRRTM1, LRRTM2, LRRTM3, LSM1, LTA, LTBP1, LTF, LTK, LYN, LYPD3, LYPLA1, LYPLA2, LYRM7, M6PR, MACF1, MADCAM1, MAGED1, MAGOHB, MAIP1, MALT1, MAP10, MAP1S, MAP2K1, MAP2K2, MAP2K3, MAP2K4, MAP2K5, MAP2K6, MAP2K7, MAP3K11, MAP3K5, MAP6, MAP6D1, MAPDA, MAPK1, MAPK14, MAPK8, MAPK9, MAPKBP1, MAPRE2, MAPT, MARK2, MAT1A, MAVS, MBD3, MBTPS2, MCCC1, MCF2L, MCM6, MCM9, MCOLN2, MCTP2, MCUR1, MDFIC, MDK, MECP2, MED1, MED12, MED21, MED25, MED26, MED7, MEGF8, MEGF9, MEIOB, MEIOC, MEN1, MERTK, MESP1, MET, METAP1, METRN, METTL23, METTL4, MFSD2A, MGAT5, MGLL, MGMT, MICA, MICAL1, MICALL2, MICU1, MID1IP1, MID2, MIEF2, MILR1, MINDY2, MIS12, MLF1, MLST8, MLYCD, MMP1, MMP9, MND1, MON1A, MORC4, MPC2, MPEG1, MPL, MPP7, MPST, MR1, MROH2B, MRPL16, MRPL18, MRPL23, MRPL57, MRPS10, MRPS15, MRPS2, MRPS23, MRPS6, MSH2, MSL3B, MSTN, MSX2, MT-ATP6, MT-ND1, MT-ND3, MT1B, MT2A, MTCL1, MTF2, MTHFD2, MTHFR, MTHFS, MTLN, MTMR9, MTNR1B, MTOR, MTPN, MTTP, MUC12, MUC13, MUL1, MXD4, MYADM, MYB, MYBL2, MYC, MYH11, MYH3, MYH6, MYL2, MYL3, MYL6, MYLK, MYO18A, MYO19, MYO1C, MYO1D, MYO3B, MYOG, MYOZ2, N4BP1, N4BP2L2, NAA60, NAB2, NADK2, NAF1, NAPEPLD, NBL1, NBR1, NCAPD3, NCBP1, NCF2, NCK1, NCK2, NCOA2, NCOA7, NCS1, NDE1, NDFIP1, NDFIP2, NDOR1, NDUFA12, NDUFA2, NDUFA7, NDUFAB1, NDUFAF2, NDUFB10, NDUFB8, NDUFC2, NDUFS1, NDUFS5, NDUFV3, NECTIN2, NECTIN4, NEDD4, NEDD4L, NEDD9, NEK10, NEK2, NEK6, NEK7, NELFA, NETO2, NEU2, NEUROD4, NF1, NF2, NFATC3, NFE2L2, NFIL3, NFRKB, NGEF, NGF, NGFR, NIBAN1, NIPSNAP2, NKAP, NKX2-2, NKX2-3, NKX6-1, NKX6-2, NLGN1, NLGN3, NLRP2, NLRP6, NMB, NMD3, NME1, NME2, NME4, NME7, NMT2, NMUR2, NNMT, NOCT, NOD2, NODAL, NOG, NOL9, NOMO1, NOS1, NOS2, NOTCH1, NOTCH2, NOVA1, NPC1, NPFFR2, NPHP1, NPNT, NPPA, NPPC, NPR3, NPRL3, NPTN, NPY, NPY5R, NR1H2, NR3C1, NR4A1, NR5A1, NRAS, NRBP2, NRG3, NRP2, NRXN2, NSD1, NSG1, NSL1, NTF3, NTF4, NTRK2, NTSR1, NUDT3, NUDT4, NUMA1, NUP107, NUP205, NUP85, NUPR1, NXF2B, NXT1, OAZ1, OBI1, ODAD4, OGG1, OGT, OPHN1, OPN1SW, OPN4, OPRL1, OR10AD1, OR10J5, OR11H4, OR13C8, OR13H1, OR1N2, OR2A14, OR2AP1, OR2C1, OR2Y1, OR5W2, ORC3, ORC4, ORC5, ORM1, ORMDL3, OSBPL3, OTOG, OVOL2, OXA1L, OXT, OXTR, P2RX2, P2RX3, P2RX4, P2RX7, P2RY4, P3H1, PABPC1, PAK1, PAK5, PANK2, PARK7, PARP1, PARP4, PARP8, PARP9, PARVA, PATZ1, PAX6, PBRM1, PBX1, PC, PCBP2, PCDH9, PCK1, PCK2, PCOLCE2, PCSK1, PCSK7, PDCL, PDE4B, PDE4D, PDE6A, PDE7A, PDE8A, PDGFA, PDGFB, PDGFRA, PDGFRB, PDIA3, PDK2, PDK3, PDPK1, PELI3, PEMT, PENK, PER1, PEX12, PEX19, PFKFB1, PFKFB2, PFKM, PFN1, PFN4, PGK2, PGLYRP1, PGP, PHB1, PHF10, PHF12, PHLDA3, PHLDB1, PHOX2B, PIAS4, PIBF1, PIDD1, PIGG, PIGH, PIK3AP1, PIK3CA, PIK3CB, PIK3CD, PIK3CG, PIK3R1, PIKFYVE, PIP, PIP4K2A, PIP4K2B, PIP5K1C, PIPOX, PIWIL2, PIWIL3, PJVK, PKD1, PKD2, PKM, PKP1, PLA2G10, PLA2G3, PLA2G4A, PLA2G4E, PLA2G7, PLAA, PLAAT1, PLAU, PLB1, PLCG1, PLCG2, PLD1, PLEC, PLEK, PLK2, PLK3, PLN, PLPP4, PLS1, PML, PMP2, PNLDC1, PODXL, PODXL2, POGZ, POLA1, POLA2, POLDIP2, POLE, POLG2, POLR1E, POLR2A, POLR2D, POLR2F, POLR2I, POLR3A, POLR3F, POR, POU2F1, POU4F1, PPARA, PPARGC1A, PPFIA1, PPIA, PPIB, PPM1E, PPP1CA, PPP1R10, PPP1R15A, PPP1R36, PPP2R1A, PPP2R1B, PPP2R5B, PPP3CA, PPP3CB, PPP3CC, PPP3R1, PPP4C, PPP4R2, PPWD1, PRC1, PRCP, PRDM7, PRDX1, PRDX5, PRDX6, PREX1, PRICKLE1, PRKAA1, PRKAA2, PRKAB1, PRKAB2, PRKACA, PRKACG, PRKAG2, PRKAR1A, PRKAR1B, PRKAR2A, PRKCA, PRKCB, PRKCE, PRKCG, PRKCH, PRKCQ, PRKCZ, PRKD1, PRKD2, PRKDC, PRKG1, PRKN, PRMT5, PRNP, PRODH, PRODH2, PROX1, PRPF18, PRRX1, PRSS2, PRTN3, PRUNE1, PSAP, PSEN1, PSIP1, PSMA1, PSMA2, PSMB11, PSMB2, PSMB4, PSMB8, PSMC1, PSMC3, PSMC6, PSMD12, PSMD13, PSMD2, PSMD4, PSMD6, PSME3, PTAFR, PTCH2, PTEN, PTGER4, PTGIS, PTH2, PTHLH, PTK2, PTK2B, PTP4A3, PTPN1, PTPN11, PTPN2, PTPN22, PTPRF, PTPRJ, PTPRN, PTPRR, PTPRS, PTPRT, PTTG1, PUM2, PVALB, PXN, PYCARD, PYDC2, QPCT, RAB10, RAB1A, RAB20, RAB39A, RAB40C, RAB4A, RAB5B, RABEP1, RABGEF1, RAC1, RAC2, RACK1, RAD21, RAD23A, RAD51, RAD54L, RAD9B, RADIL, RAF1, RAMP1, RANBP2, RAP1A, RAP1GAP, RARA, RARG, RASA1, RASSF10, RB1, RBBP4, RBM15, RBM8A, RBMX, RBP2, RBX1, RC3H1, RCHY1, RCL1, RDX, REC8, REG3A, RELA, RET, RFC3, RFC5, RFK, RFPL2, RFPL3, RFT1, RFTN1, RFWD3, RGCC, RGS1, RGS14, RGS20, RGS4, RHAG, RHOA, RHOB, RHOBTB2, RHOG, RHOQ, RHPN1, RIF1, RIGI, RILP, RIMS3, RIMS4, RINL, RINT1, RIPK1, RIPK2, RIPK3, RNASE11, RNASET2, RNF139, RNF146, RNF149, RNLS, RNPS1, ROBO2, ROCK1, ROCK2, ROR1, RPF1, RPL11, RPL27, RPL30, RPL37, RPL6, RPL7, RPL9, RPP25, RPP25L, RPRD1A, RPS15A, RPS16, RPS20, RPS21, RPS27A, RPS27L, RPS3, RPS3A, RPSA, RREB1, RRN3, RRP1, RRP1B, RRS1, RSPO2, RSPO3, RSPO4, RTKN, RTN3, RTN4, RTN4RL1, RTP3, RTRAF, RUBCN, RUFY3, RUNX1, RXFP1, RYBP, S100A1, S100A14, S100A7A, S100A8, S100B, SACK1H, SALL1, SALL4, SAP18, SAP30BP, SASH1, SAV1, SBSPON, SCD5, SCIN, SCN10A, SCNM1, SCO1, SCYGR4, SDC3, SDC4, SDCCAG8, SDK1, SDR16C5, SEC24A, SEH1L, SELE, SELENOS, SELP, SEMA3B, SEMA3E, SEMA4B, SEMA4D, SEMA5A, SEMA6B, SENP2, SENP5, SEPTIN5, SEPTIN9, SERINC3, SERPINB4, SERPINE2, SERPINF1, SERPINI1, SESN2, SET, SF3B2, SF3B6, SFR1, SFRP1, SFXN1, SGCB, SH2B2, SH3KBP1, SH3PXD2A, SH3RF1, SH3RF2, SH3RF3, SH3YL1, SHC1, SHC2, SHH, SHROOM1, SIDT1, SIGLEC5, SIK1, SIK2, SIN3A, SIRT5, SIRT6, SIX1, SIX3, SKP1, SLAMF1, SLAMF6, SLAMF8, SLC11A2, SLC12A5, SLC12A7, SLC16A10, SLC17A6, SLC17A8, SLC18A2, SLC19A1, SLC1A2, SLC1A3, SLC1A4, SLC22A13, SLC22A2, SLC22A3, SLC22A7, SLC24A2, SLC25A10, SLC25A13, SLC26A2, SLC26A3, SLC26A4, SLC26A5, SLC27A4, SLC27A6, SLC29A1, SLC29A2, SLC2A14, SLC30A1, SLC32A1, SLC34A1, SLC35F6, SLC36A1, SLC36A2, SLC38A11, SLC38A9, SLC44A1, SLC4A5, SLC4A7, SLC51B, SLC5A12, SLC67A1, SLC6A14, SLC6A15, SLC6A7, SLC7A13, SLC7A4, SLC7A5, SLC7A8, SLC8A1, SLC8A3, SLC9A1, SLC9B2, SLCO1B3, SLN, SLPI, SMAD2, SMAD3, SMAD5, SMAD7, SMAD9, SMARCAL1, SMARCC2, SMARCD1, SMARCD3, SMDT1, SMG6, SMO, SMTNL1, SNAI1, SNAP29, SNAP91, SNAPIN, SNCA, SNPH, SNRNP70, SNRPA1, SNRPB, SNRPD2, SNW1, SNX1, SNX11, SNX6, SOAT1, SOBP, SOCS1, SOCS2, SOCS5, SOCS7, SOD1, SOD2, SOD3, SOX10, SOX5, SOX8, SOX9, SP100, SP7, SPAG1, SPAG11A, SPAG6, SPARC, SPAST, SPEF1, SPHK1, SPHK2, SPI1, SPINK5, SPINT2, SPINT3, SPN, SPO11, SPON2, SPP1, SPPL2B, SPRR2A, SPTBN1, SPTBN2, SQSTM1, SRC, SRCAP, SRF, SRPX2, SRSF12, SRSF2, SSNA1, SSR4, SSTR4, SSX2IP, ST3GAL2, ST3GAL3, ST3GAL4, ST3GAL6, ST8SIA3, STAG1, STAM, STAMBP, STAP1, STARD4, STAT3, STAT5A, STAT5B, STAT6, STATH, STAU1, STEAP3, STIM1, STING1, STK11IP, STK24, STK25, STK3, STMN1, STMND1, STOM, STOX1, STRA8, STRADB, STRAP, STUB1, STX1B, STX4, STX5, STXBP2, STXBP3, STXBP6, SUB1, SUCO, SULT1C4, SULT2B1, SUPT4H1, SUPT5H, SUV39H1, SYCE2, SYCP2L, SYNCRIP, SYNE1, SYNE2, SYNJ1, SYT1, SYT11, SYT13, SYT9, SZT2, TAB1, TAB2, TAB3, TAC1, TADA2A, TADA3, TAF1, TAF10, TAF11, TAF12, TAF2, TAF4, TAF7L, TAF9, TAFA1, TALDO1, TAOK3, TAX1BP3, TBC1D15, TBC1D20, TBC1D21, TBC1D32, TBC1D7, TBC1D9B, TBCE, TBL1XR1, TBL2, TBP, TBX1, TBX20, TCF7L2, TCIRG1, TDRD1, TENT4A, TERB2, TERF2IP, TERT, TESK2, TESPA1, TET2, TEX11, TEX14, TEX19, TEX261, TF, TFDP1, TFG, TFPT, TFRC, TGFA, TGFB1, TGFB2, TGFB3, TGFBR1, TGFBR2, TH, THAP5, THBS1, THEM4, TIAM1, TICAM2, TIFA, TIMM13, TINAG, TIPIN, TIRAP, TK2, TKFC, TKT, TLE2, TLR2, TLR3, TLR4, TLR9, TMC2, TMCC2, TMED2, TMEM178A, TMEM201, TMEM204, TMEM38A, TMEM38B, TMEM95, TMOD2, TMPRSS11E, TMSB4X, TMUB2, TNF, TNFAIP3, TNFRSF10A, TNFRSF13C, TNFSF18, TNK2, TNKS, TNKS2, TNNC1, TNNI3, TNR, TNRC6C, TNS2, TOMM20, TOP2A, TOP2B, TOR1A, TP53, TP63, TPM1, TPM2, TPM3, TPPP, TPPP3, TPR, TPRKB, TPST2, TRA2A, TRAF2, TRAK2, TRAPPC12, TRAPPC3, TREM1, TREM2, TREX1, TRIM21, TRIM27, TRIM32, TRIM37, TRIM4, TRIM46, TRIM56, TRIM71, TRIM72, TRIM9, TRIP4, TRMT61A, TRMT9B, TRPC7, TRPM4, TRPM6, TRRAP, TSC1, TSHB, TSNARE1, TTBK1, TTLL3, TUB, TUBA1A, TUBA1B, TUBA1C, TUBB2B, TUBE1, TWF2, TWIST1, TXNIP, TXNRD3, TYROBP, UBA52, UBB, UBC, UBE2I, UBE3A, UBE3C, UBL4A, UBQLN1, UBR3, UBR5, UCK2, UCN, UCN3, UCP1, UGDH, UGGT1, UGT1A9, UGT2A1, UGT2B10, UGT3A2, ULK1, UNC13C, UNC5B, UQCC1, UQCRB, UQCRFS1, USF1, USP15, USP17L2, USP18, USP19, USP2, USP29, USP31, USP45, USP53, USP9Y, UTP23, UTS2B, VAMP2, VAMP3, VAMP7, VAMP8, VASH1, VAX1, VCAN, VCP, VHL, VIL1, VIP, VIPR1, VPS13B, VPS33B, VPS35, VPS37A, VPS37B, VSTM2L, WAC, WAS, WASHC2C, WASL, WBP4, WDR33, WDR37, WDR45, WDR45B, WDR62, WDR73, WFDC13, WFIKKN2, WHAMM, WHR1, WIPF2, WNT10A, WNT10B, WNT16, WNT2, WNT3A, WNT4, WNT5A, WNT6, WNT7A, WRN, WTIP, WWOX, WWP1, XCR1, XDH, XIAP, XPC, XRCC4, XYLT1, YAP1, YBEY, YBX1, YME1L1, YTHDF1, YWHAE, YWHAG, YWHAZ, ZACN, ZBTB16, ZBTB7B, ZC3H12A, ZCCHC14, ZDBF2, ZDHHC3, ZDHHC5, ZDHHC7, ZFP14, ZFP36L1, ZFPM1, ZFPM2, ZFYVE27, ZIC2, ZMIZ1, ZNF211, ZNF273, ZNF281, ZNF365, ZNF580, ZNF639, ZNF683, ZNF738, ZNHIT1, ZP2, ZWILCH, ZYX
